Paper: PMC7217969
Source: Rummagene, which extracts columns of genes from supplementary tables. Genes are given as human symbols even where the study used another organism, and not in the table's order.

Column: 41467_2020_16078_MOESM4_ESM.xlsx-barbie-gene; 41467_2020_16078_MOESM8_ESM.xlsx-Gene_lists-Barbie
Caption: but despite the potential their utility has been limited by challenges in robustness and reproducibility3,6,2**1**  Supplementary Data 1
Genes (213): ACP4, ACVR2A, ADK, AK2, AKAP9, AKIP1, AKT2, AKT3, ALPK1, ARHGEF2, ATR, AURKC, AXL, BCR, BMP2K, BMPR1B, BMPR2, BRAF, BRCA1, BRD2, BTK, BUB1, BUB1B, CALM1, CALM2, CAMK1, CAMK2B, CAMK2D, CAMK2G, CAMK4, CDC7, CDH1, CDK11B, CDK13, CDK2, CDK5R2, CDK6, CDK7, CDK8, CDKN1C, CDKN2C, CDKN2D, CERT1, CHEK1, CHKB, CIB3, CIT, CLK3, CMPK1, CNP, COQ8B, CPNE1, CSNK1A1L, CSNK1E, CYLD, DAPK2, DGKA, DGKE, DGKG, DGKK, DKC1, DLG1, DOCK4, DSTYK, DYRK1B, DYRK4, DYSF, EGLN3, EIF2AK2, ELAC2, ELP1, EPHA1, EPHA3, EPHA6, EPHB4, ERBB3, ERBB4, ERN1, FASTK, FGFR2, FIGN, FLT3LG, FN3K, FXN, GAK, GPSM2, GRK1, GRK3, GRK4, GRK6, GZMB, HIPK1, HIPK2, HIPK3, HSPA5, HSPB8, HUNK, IBTK, IGF1R, ILK, INPP5D, INSRR, IPMK, ITK, ITPK1, KALRN, KIT, KRAS, LATS1, LCK, MADD, MAP2K4, MAP2K5, MAP3K11, MAP3K19, MAP3K5, MAP3K8, MAP4K1, MAPK14, MAPK15, MAPK8IP1, MAPK9, MAPKAP1, MAPKAPK3, MAPKAPK5, MAPKBP1, MKNK2, MLH3, MSH2, MSH5, MST1R, NEK11, NLK, NME3, NME6, NME7, NR1I2, NR1I3, NUAK1, NUAK2, PAK1, PANK2, PANK3, PANK4, PASK, PCK1, PIK3R2, PIM2, PINK1, PIP4K2A, PIP4K2C, PKD2, PKLR, PKN2, PKN3, PLCB2, PLCZ1, PLK1, PMS1, PNCK, PPARA, PPARD, PPP1R14D, PPP2R5A, PRKAR2B, PRKCSH, PRKG1, PRKRA, PSKH2, PSMD14, PTCH2, PXK, RACK1, RAF1, RBKS, REL, RET, RNASEL, RPA1, RPGRIP1, RPS6KA1, RPS6KB1, RPS6KB2, RPS6KL1, RXRB, SKP2, SRC, STK17A, STK25, STK35, STK39, STK4, SYT16, SYT17, SYT5, TAF1L, TBK1, TEC, TGFA, TIAM1, TRIB3, TRPV5, TSC1, TSSK2, TSSK6, TYRO3, ULK2, VHL, VRK1, VRK3, WEE1, WHR1, WWP2

Column: 41467_2020_16078_MOESM4_ESM.xlsx-luo-gene; 41467_2020_16078_MOESM8_ESM.xlsx-Gene_lists-Luo
Caption: but despite the potential their utility has been limited by challenges in robustness and reproducibility3,6,2**1**  Supplementary Data 1
Genes (209): A2M, ABCB5, ADAM22, ADAMTSL5, ADH1A, ADORA2A, ALKBH3, ALKBH7, ALLC, ALMS1, AMPH, ANAPC1, ANKRD26, ARID5A, ARL13A, ARPC2, ASB17, ATP10A, B4GALT5, BACH2, BFSP1, C12orf56, CA12, CACNA2D2, CAPZB, CBS, CCAR2, CCDC112, CCT8, CD96, CDC16, CDC27, CDC73, CHRNB4, CNOT1, CNOT9, COPS2, COPS4, COPS5, COX4I2, CRNN, CTNNA1, CTNS, CUL5, CXXC4, DCAF8L2, DCLK2, DCTN3, DCTN4, DHX38, DIDO1, DIXDC1, DNM3, DVL3, DYNLL2, EEF1A1, EFCAB12, EIF3A, EIF3C, EIF3E, EIF4A3, EPB41L4B, EPRS1, ERH, EXOSC10, EXOSC4, F2RL3, FBXL20, FBXO28, FBXW11, FLRT2, FNDC9, FREM1, GATA6, GATAD2A, GLI3, GNPDA1, GON4L, GPAT3, GPD1, GPR157, GSPT1, HBS1L, HEMK1, HIBCH, HMGN2, HOXD1, HS3ST5, HSD3B2, HSD3B7, HSPA9, HSPD1, HUWE1, IARS1, IBTK, IFIT2, IL22RA2, IL26, IL5RA, JAK1, KCNH4, KCNJ3, KCNRG, KCTD12, KDM2A, KIF2C, LIPG, MAD2L1, MIS18A, MISO1, MLF2, MMUT, MPHOSPH6, MRPL30, MRPL49, MSLN, MTX2, NAA15, NADK, NCAPD2, NCKIPSD, NDC1, NF1, NOL3, NOL4, NOL8, NRDC, NXF1, OR2B11, OR4K1, PACC1, PALMD, PCLAF, PDZK1, PGPEP1, PI3, PLA2G2A, PLK1, PNPLA4, POLA1, POLG, POLR2H, POLR3F, PRKCSH, PRPF19, PSEN1, PSMA5, PSMB4, PSMB5, PSMD12, PTPN1, PWP1, RAB5B, RAB9B, RAP1GDS1, RGP1, RHBDL2, RIOK1, RNF41, RPGR, RPL35, RPP25L, RPS12, RRS1, RSBN1, SAE1, SCN8A, SEC13, SEH1L, SFXN2, SH3PXD2B, SH3TC2, SIRPA, SLC15A3, SLC22A3, SLC25A1, SNW1, SPTBN5, STAU2, STT3A, SULT4A1, SUV39H2, SYNM, SYPL2, TBCD, TCAF2, TFCP2L1, TMCO5A, TMED10, TMEM117, TOMM20, TOP2A, TRERF1, TRIM3, TSLIG1, TSPAN15, TTPAL, TUBGCP4, TWIST1, UBE2O, UBE3B, UNKL, VMP1, WAC, WDR83, ZFC3H1, ZMAT1, ZNF33A, ZNRF2

Column: 41467_2020_16078_MOESM4_ESM.xlsx-steckel-gene; 41467_2020_16078_MOESM8_ESM.xlsx-Gene_lists-Steckel
Caption: but despite the potential their utility has been limited by challenges in robustness and reproducibility3,6,2**1**  Supplementary Data 1
Genes (242): ADAMTS14, ADAMTS15, ADH7, AIFM2, AKR1D1, ALDH1A3, ALX4, AOX1, APLP2, APOA2, ARFRP1, ARSA, ARSB, ASH1L, ATP6V1B1, AURKC, BCL11A, BCL2L1, BMP1, BNIP2, C1QA, C1R, C5AR2, CANX, CAPZB, CAV2, CAVIN3, CCDC6, CCNB1, CCNL1, CCT4, CCT8, CD68, CDC25C, CDC27, CDC6, CDK5RAP3, CDY1, CENPE, CLEC3B, CNGA1, CNKSR1, CNNM1, COL11A2, COL6A1, CPD, CREBZF, CRYBB2, CSAD, CTBP1, CTCF, CTSB, CTSZ, CXCR5, CYP1B1, DBR1, DGKE, DIRAS1, DNMT1, DNTTIP1, E2F1, EFNB3, EIF2B2, ELAVL4, EN2, ENPP5, ESR1, FGFR3, FKBP3, FLNB, FOS, FOXC1, FOXO4, FOXS1, GAA, GALK1, GALT, GATA2, GBP1, GCK, GSTP1, GUCY1B1, HAL, HFE, HK2, HMGN1, HMGN4, HOXB13, HOXC5, HOXD11, HPCAL1, HPS4, HSD3B2, HSF1, HSPA2, HTRA1, ICA1L, IGDCC3, IL13RA1, IL22RA1, ILF3, IQGAP1, IRAK3, IRS1, IVNS1ABP, KCNB1, KCNJ6, KISS1, KLF3, KPNB1, KRAS, LAMB3, LPAR3, LTF, LZTR1, MAFG, MAGEH1, MAP2K3, MAP4K1, MBD2, MCM3, MCM3AP, MED21, MED6, MEF2B, MEF2C, MEF2D, MLXIPL, MMP7, MTA2, MTF2, MTX1, MYBL1, MYL7, MYT1, NAGLU, NCF1, NCOA4, NCOA7, NDE1, NFAT5, NFIX, NFKBIL1, NOS3, NR1H2, NRL, NTN1, NUP98, OPN5, OPRK1, OR1D2, OR1F1, OR1J2, OTX1, OXGR1, PABPN1, PC, PDCD5, PDIA3, PEX11A, PHF1, PIK3C2A, PKN3, PLP1, PLPP1, PLPP4, PLXNB1, POLR2A, POLR2B, POLR2D, POLR2G, PPFIA3, PPIG, PPP1CC, PPP1R3D, PPP3R1, PRKAB1, PRODH, PSMA1, PSMA2, PSMB4, PSMB6, PSMD14, PSMD8, PYCR2, RAB33B, RABGGTA, RAD51, RAN, RAP1A, RASGRP2, RB1CC1, RGS20, RND2, RPGRIP1, RPL13A, RPL37A, RPS21, RRM2, RRN3, RTEL1, RUNX2, SAG, SAP30L, SERPINB13, SERPING1, SERPINI1, SNU13, SON, SORT1, SPAG1, SRD5A2, SRSF7, SYMPK, TAPBP, TAS1R2, TBCA, TBL3, TDP2, TDRD7, TEF, TGM1, TKTL1, TLX2, TMEM25, TOPBP1, TSEN34, TUBA1B, TULP2, UBAP2, UBB, UBC, UBE2D3, UPF1, VPS52, WASF3, YAP1, ZBTB33, ZEB2, ZNF12, ZNF35, ZNF587

Column: 41467_2020_16078_MOESM7_ESM.xlsx-Table_3_csv-gene
Caption: 65% (68/105) were not covered in our original KSL lists (Fig. 1d, Supplementary Data 2,**4**)  Supplementary Data 4
Genes (189): ACTL6A, AFDN, AKAP9, AKT1, AKT2, AKT3, ANAPC1, ANAPC4, ARAF, ARHGEF2, ARID1B, ATG5, ATG7, BCL2, BCL2L1, BECN1, BRAF, BRAP, BRCA1, CBL, CCNA2, CCNB1, CCND1, CCT2, CCT4, CCT6B, CCT8, CDC16, CDC23, CDC27, CDC42, CDH1, CDK1, CDK2, CDK4, CDK5, CDK6, CDK8, CFLAR, CHUK, CUX1, CXCL1, CXCL3, CXCL8, DNMT3A, DNMT3B, DPF2, EPAS1, ERBB2, ERBB3, FAS, GATA2, GLS, GRB2, HIF1A, HK1, HK3, HNRNPC, HRAS, IGF1R, IKBKB, IL15RA, ILF3, KRAS, KSR1, KSR2, LDHA, LDHB, LIF, LIG1, MAP2K1, MAP2K3, MAP2K4, MAP2K7, MAPK1, MAPK10, MAPK11, MAPK12, MAPK13, MAPK14, MAPK3, MAPK8, MAPK9, MCL1, MET, MLH1, MYC, NF1, NFKB1, NRAS, NUCLEOLIN, PAK1, PAK2, PAK3, PARP1, PCNA, PDK1, PDK2, PIK3CA, PIK3CB, PIK3CD, PKP3, PLCE1, PLK1, POLA1, POLD1, POLE, POLR2B, POLR2D, POLR2G, PPP1CC, PRKAR2B, PSMA1, PSMA2, PSMA5, PSMB4, PSMB5, PSMB6, PSMD14, PTPN11, RAC1, RAC2, RAF1, RALA, RALB, RALBP1, RALGDS, RASSF1, RASSF2, RASSF3, RASSF4, RASSF5, RASSF6, RASSF7, RASSF8, RASSF9, RB1, RELA, RELB, RGL1, RGL3, RGS12, RGS14, RHOA, RHOB, RHOC, RHOQ, RIN1, RIN2, RIN3, RIOK2, RIPK2, ROCK1, ROCK2, RPA1, RPA3, RPL37A, RPLP1, RPS6KA1, RPS6KA2, RPS6KA3, RPS6KA4, RPS6KA5, RPS6KA6, SHC1, SMARCE1, SNRPC, SNU13, SOS1, SPRED1, SPRED2, STAT1, STAT3, STK11, STK33, TBK1, TBL3, TEAD2, THOC1, TIAM2, TP53, TRAF6, TUBB1, VIM, WBP11, WT1, WWTR1, YAP1, ZEB1

Column: 41467_2020_16078_MOESM11_ESM.xlsx-EMAP-gene
Caption: lethal genes we identified in our single gene study (query genes) in combination with 1**8**  Supplementary Data 8
Genes (183): ACTL6A, AFDN, AKAP9, AKT1, AKT2, AKT3, ANAPC1, ANAPC4, ARAF, ARHGEF2, ARID1B, ATG5, ATG7, BCL2, BCL2L1, BECN1, BRAF, BRAP, BRCA1, CBL, CCNA2, CCNB1, CCND1, CCT2, CCT4, CCT6B, CCT8, CDC16, CDC23, CDC27, CDC42, CDH1, CDK1, CDK2, CDK4, CDK5, CDK6, CDK8, CFLAR, CHUK, CUX1, CXCL1, CXCL3, CXCL8, DNMT3A, DNMT3B, DPF2, EGFR, EPAS1, ERBB2, ERBB3, FAS, GATA2, GLS, GRB2, HIF1A, HK1, HK3, HNRNPC, HRAS, IGF1R, IKBKB, IL15RA, ILF3, KRAS, KSR1, KSR2, LDHA, LDHB, LIF, MAP2K1, MAP2K3, MAP2K4, MAP2K7, MAPK1, MAPK10, MAPK11, MAPK12, MAPK13, MAPK14, MAPK3, MAPK8, MAPK9, MCL1, MET, MYC, NF1, NFKB1, NRAS, NUCLEOLIN, PAK1, PAK2, PAK3, PDK1, PDK2, PIK3CA, PIK3CB, PIK3CD, PKP3, PLCE1, PLK1, POLA1, POLR2B, POLR2D, POLR2G, PPP1CC, PRKAR2B, PSMA1, PSMA2, PSMA5, PSMB4, PSMB5, PSMB6, PSMD14, PTPN11, RAC1, RAC2, RAF1, RALA, RALB, RALBP1, RALGDS, RASSF1, RASSF2, RASSF3, RASSF4, RASSF5, RASSF6, RASSF7, RASSF8, RASSF9, RB1, RELA, RELB, RGL1, RGL3, RGS12, RGS14, RHOA, RHOB, RHOC, RHOQ, RIN1, RIN2, RIN3, RIOK2, RIPK2, ROCK1, ROCK2, RPA1, RPL37A, RPLP1, RPS6KA1, RPS6KA2, RPS6KA3, RPS6KA4, RPS6KA5, RPS6KA6, SHC1, SMARCE1, SNRPC, SNU13, SOS1, SPRED1, SPRED2, STAT1, STAT3, STK11, STK33, TBK1, TBL3, TEAD2, THOC1, TIAM2, TP53, TRAF6, TUBB1, VIM, WBP11, WT1, WWTR1, YAP1, ZEB1

Column: 41467_2020_16078_MOESM8_ESM.xlsx-Gene_lists-Kim_2017
Caption: than Literature SL genes previously published. For example, in the Kim et al.9 study, 1**5**  Supplementary Data 5
Genes (178): ADAM19, ALDOA, ANAPC5, ARL16, ARMC1, ART4, ASPH, ATG10, AURKA, AURKB, AVIL, BIRC2, BRDT, C1orf210, C3orf38, CACTIN, CASP8AP2, CCDC169, CCDC17, CCDC9B, CCT3, CCT8, CDCA5, CDH16, CDK19, CEP192, CEP55, CFAP54, CFLAR, CHMP2A, CHUK, CKAP5, CLEC2D, CLEC4M, CNOT1, COL25A1, COMMD8, CRNKL1, CSNK1A1, CTNNA2, CUTC, CYBRD1, CYP4F12, DCST2, DKK3, DMC1, DNAJC5G, DONSON, DUSP26, EFTUD2, EPM2AIP1, EPN1, EPSTI1, ERICH1, EZR, FAM219B, FBXO5, FCGBP, FGD1, FPGT, GABRB1, GAPDH, GON4L, GSG1, H2AC12, HAUS1, HAUS3, HAUS5, HDDC3, HLCS, HLX, IK, IL17A, KDM4A, KIF11, KIF23, KRTAP10-5, KRTAP4-5, LHFPL3, LRRFIP2, LUC7L3, MAGOH, MAGOHB, MAT2A, MCM10, MED26, MFAP1, MPDU1, MRPS14, MT-ND3, MTMR6, NACA, NACA2, NBPF4, NCKAP5L, NCR3, NDC80, NEDD1, NFKBID, NLRP6, NMU, NUP205, NUP62, OR2T29, P2RY1, PAPPA, PDZD4, PEX6, PHF19, PLEKHH3, PLK1, POLR2B, POLR2D, POLR2G, POLR2J3, POMP, PPP2R1A, PRPF18, PRPF8, PRSS21, PSMC1, PSMD2, RAB3GAP2, RAB3IP, RABGEF1, RAD51AP1, RAD51D, RAN, RAP1GDS1, RBM22, RGS3, RNF115, RNF41, RPS26, S100A12, SART1, SCAMP3, SGO1, SIAH2, SIRAL1, SIX5, SLC13A3, SLC5A3, SLFN11, SMU1, SNTG2, SON, SPATA13, SPMAP2, SUPT20HL2, SUPT5H, TAFA3, TAS2R50, TMEM141, TOP2A, TPX2, TUBA1C, TXNDC2, UBXN4, UFL1, USP1, USP39, WBP11, WDR17, WEE1, WNT9B, WTAP, YIPF7, ZCCHC10, ZDHHC11, ZFP3, ZFP36L1, ZNF560, ZNF574, ZNF584, ZNF79, ZNF830, ZNF875

Column: 41467_2020_16078_MOESM8_ESM.xlsx-Gene_lists-Kim_2013
Caption: than Literature SL genes previously published. For example, in the Kim et al.9 study, 1**5**  Supplementary Data 5
Genes (240): AAK1, ABCG5, ACAD10, ACER1, ACER2, ACRV1, ADD2, ADTRP, AGTPBP1, AKAP11, AKAP8, ALDH1A1, ALDH3A1, AMIGO2, ANKRD16, APLF, ARL5A, ARPC1B, ASIC5, ASMTL, ATP13A4, ATP2B2, B3GAT1, BATF, BCL2L2, BDH2, BMAL1, C16orf54, C1QTNF1, CACNA2D4, CASP8AP2, CCDC191, CCDC59, CCNT1, CCT8, CD40, CDH22, CEBPD, CFLAR, CHMP2A, CHMP4B, CHMP6, CHST9, CILP, CIRBP, CLDND1, CNDP1, CNOT2, CNOT6, COASY, COL4A6, COMMD3, COMMD9, COPB1, COX20, COX5A, CSAD, CSNK2A2, CST7, CSTPP1, CYBRD1, DALRD3, DDX41, DISP2, DMKN, DONSON, DSC3, DSE, ECHDC2, EDN3, ELAVL3, ELL3, EMC7, EPHA6, EPSTI1, EVA1A, FAM107B, FAM156A, FAM3A, FAM3C, FBP2, FBXO38, FBXO4, FCRL2, FIBIN, FLG, FOXQ1, FTHL17, GAD1, GJB2, GPR153, GRAMD1C, GRIK4, H2AX, HAAO, HAVCR2, HLA-DQA2, HRK, IAPP, IBA57, IFT38, ILF2, INF2, ITGB2, KDM3A, KRT17, KRTAP13-2, KYAT3, LCE1B, LHFPL3, LTF, LUC7L, MAFG, MAK16, MCM4, METTL26, MGARP, MGAT4B, MMP10, MXD4, MYBPH, MYO3A, MZT2B, NCAN, NEDD4L, NMS, NPEPPS, NRSN1, NUDT15, NUP42, NUP98, NXF1, NYX, OLIG2, OR13D1, OR2Z1, OR4K1, OR51B4, ORAI2, PAQR9, PCDHAC1, PHETA2, PHF21A, PIK3C2A, PIK3R4, PLA1A, PLEKHA7, PLXDC1, PODNL1, POLK, POLR2A, POLR2D, POLR2J3, POM121L12, POU3F4, PPP1R26, PRDM13, PRODH, PRPH2, PRTN3, PRUNE1, PSME2, PTH, PYM1, RBBP9, RBM12, RBM14, RCAN2, RCN3, RFX5, ROMO1, RP1L1, RPL10A, RPL15, RPL18A, RPL27, RPL27A, RPL3, RPL31, RPL37A, RPS19, SAA2, SACK1A, SAXO5, SCARA3, SCGB1A1, SDC1, SERF2, SGO2, SLA2, SLBP, SLC22A24, SLC29A1, SLC36A1, SLC4A7, SLC66A1, SLF2, SNX9, SON, SORT1, ST8SIA5, STARD7, STIM2, SUN5, SWT1, SYNC, SYNJ2BP, SYNPO, TBX10, TCF23, THPO, TIAM2, TLK1, TMEM106B, TMEM141, TMEM165, TMEM51, TNIP3, TNPO2, TPSG1, TTLL3, TUBA4A, TXN, UBB, UBC, UBE2M, USP8, VPS37C, VPS9D1, WEE1, YTHDF2, YWHAG, ZBTB20, ZIC1, ZNF207, ZNF235, ZNF322, ZNF606, ZNF610, ZNF76

Column: 41467_2020_16078_MOESM8_ESM.xlsx-Gene_lists-Costa_Cabral
Caption: than Literature SL genes previously published. For example, in the Kim et al.9 study, 1**5**  Supplementary Data 5
Genes (245): ABL1, ACVR1, ADCK1, AK7, AKT2, ALK, ALPK3, APC, ARAF, ATM, ATR, AURKA, AURKB, BMPR2, BRAF, BRCA1, BRD2, BRDT, BUB1B, C8orf44-SGK3, CALM3, CAMK1, CAMK1D, CAMK2B, CAMK2G, CAMKK1, CDADC1, CDC42BPA, CDC73, CDK1, CDK10, CDK11A, CDK11B, CDK15, CDK18, CDK3, CDK4, CDK5R1, CDK8, CDK9, CDKL1, CDKL4, CDKN1B, CDKN2B, CERT1, CHEK1, CHKA, CIB2, CIT, CKB, CKMT1B, CKMT2, CKS1B, CLK1, COMMD3, CRKL, CSF1R, CSK, CSNK1G1, CSNK2A2, CSNK2B, DGKA, DGKK, DGKQ, DMPK, DYRK1B, EEF2K, EFNA5, EFNB3, ELP1, EPHA6, EPHB6, ERBB4, EXOSC10, FANCG, FBXW7, FER, FGFR1, FGFR3, FGFR4, FGFRL1, FLT1, FN3KRP, FPGT-TNNI3K, GCK, GK2, GPC3, GSK3A, GTF2H1, GUCY2D, GUK1, HASPIN, HCK, HIPK1, HIPK2, HIPK3, HNF1A, HUNK, IKBKB, ILK, IP6K2, IP6K3, IPMK, IRAK4, ITK, ITPKB, JAK1, LIMK2, MAGI1, MAGI2, MAGI3, MAP2K7, MAP3K13, MAP3K19, MAP4K1, MAP4K2, MAP4K4, MAPK11, MAPK12, MAPK13, MAPK3, MAPK6, MAPK8, MAPKAPK5, MARK2, MAST2, MASTL, MATK, MELK, MERTK, MLKL, MOS, MTOR, MYLK2, MYLK4, NADK, NAGK, NEK1, NEK3, NEK6, NEK7, NEK8, NLK, NME1, NME6, NME7, NRBP1, NTRK3, NUCKS1, NUP62, OXSR1, PAK1, PAK3, PAK5, PALB2, PANK4, PCK1, PDK1, PDK4, PEAK1, PFKL, PGK1, PHKG2, PI4KA, PI4KB, PIK3C2A, PIK3CA, PIK3CG, PIK3R3, PIP4K2A, PIP5K1C, PKIB, PKM, PKN2, PLK1, PLK4, PNKP, POMK, PRKAB1, PRKACB, PRKAG3, PRKAR1B, PRKCD, PRKCG, PRKCH, PRKD2, PRKDC, PRPS1L1, PSTK, PTEN, PTK2, PTK2B, PXK, RBKS, RIOK2, RIPK3, ROS1, RPS6KA4, RPS6KB1, RYK, SCYL3, SDHB, SDHD, SGK2, SIK2, SIK3, SMAD4, SMG1, SNRK, SRP72, SRPK3, STK11, STK16, STK32C, STK35, STK39, STK4, STRADA, STYK1, SUFU, SYK, TAOK1, TBCK, TGFBR1, TGFBR2, TLK2, TNIK, TNK2, TP53, TPD52L3, TRIB1, TRIB3, TSKS, TSSK3, TTBK1, TTBK2, TTK, TWF1, VRK1, WAS, WEE1, WHR1, WNK1, WRN, YES1

Column: 41467_2020_16078_MOESM8_ESM.xlsx-Gene_lists-DepMap_Lung
Caption: than Literature SL genes previously published. For example, in the Kim et al.9 study, 1**5**  Supplementary Data 5
Genes (246): AATF, ABCD4, ACTG1, AGO3, AK1, AKAP13, AKAP5, ALDH3B2, ALKBH8, ARF4, ARHGDIA, ASNS, ASXL1, ATF4, ATP1B3, ATRN, BAG2, BCDIN3D, BCL2L1, BPGM, BRD2, C3orf38, CCND1, CCNI, CCS, CD2BP2, CDC40, CDK4, CDKL3, CEP192, CFL1, CFLAR, CHD1, CHMP5, CKAP5, CNOT4, COG3, COP1, COPB2, CRNKL1, CTAGE1, CTNNB1, CTU2, CYB5R4, CYP27B1, DCLRE1B, DCTN5, DDX10, DDX39B, DEFB132, DHX35, DLD, DNAJB9, DNAJC25, DNAJC5B, DNM1L, DPP7, DSCC1, DSN1, DYNLL1, DYNLRB1, E2F1, EGLN1, EIF2AK4, ELF2, ELMO2, ELP1, ELP2, ELP6, ERGIC2, ESF1, ESRRB, FANCF, FBXO27, FDX1, FEN1, FLOT1, FOSL1, FOXA2, GCSH, GLUL, GNPDA2, GPN1, GPX4, GRK7, GSK3B, GTF3A, H1-10, HEATR3, HNF1B, HNRNPAB, HNRNPU, IFNAR2, INO80, IPO11, IRX3, ISCA1, ITGAV, ITGB5, KANSL2, KBTBD12, KEAP1, KRAS, KTI12, LATS1, LCA5, LCMT1, LCN10, LCN2, LEMD3, LEO1, LGR4, LIAS, LIG4, LIPT1, LYN, LYPLA1, LZTFL1, MAP3K9, MARK1, MDM2, MDM4, MED19, MGAT2, MMS22L, MSL1, MSTO1, MTBP, NCKAP1, NCOA6, NDC80, NDUFAF5, NDUFAF8, NF1, NIF3L1, NKX2-8, NMD3, NR2C2AP, NR2F2, NSUN6, NUCKS1, NUF2, OGA, OR4N4, OR5K3, OR8K5, P4HB, PABPC1, PALB2, PARD6B, PDE6G, PDE7A, PFN1, PHF12, PIGL, PLS1, POLQ, POLR2H, POLR3F, PPM1G, PPP2R1A, PPP4R2, PPP6C, PPP6R3, PRRC2B, PSMF1, PSMG1, PSMG2, PTBP1, PTGES, PXMP4, RABGGTB, RAF1, RANBP3L, RASA1, RASA4B, RBBP8, RBM18, RDM1, RHD, RNASEH2B, RPAIN, RPL18A, RPL22, RPL3, RPL36AL, RPL41, RPP25, RPS3, SAMSN1, SDHAF2, SDHB, SENP6, SETD1A, SLC35A1, SLC38A2, SLC39A7, SLX9, SNF8, SNRNP48, SPNS1, STAT2, STYX, SUGT1, TAF1D, TALDO1, TARS1, TATDN1, TCP1, TDP2, TEPSIN, TFPT, TICRR, TIPARP, TLN1, TMEM161B, TRA2B, TRIT1, TRPC3, TSC1, TTC14, TTF1, UBA5, UBE2D3, UBE2I, UBE2L3, UBIAD1, UBTF, UCHL5, UFL1, UFM1, URM1, VEZF1, VPS33A, WDR1, WDR38, WWTR1, ZBTB26, ZC3H8, ZFP36L1, ZFP91, ZGPAT, ZNF263, ZNF519, ZNG1B, ZWILCH

Column: 41467_2020_16078_MOESM8_ESM.xlsx-Gene_lists-DepMap_Colorectal
Caption: than Literature SL genes previously published. For example, in the Kim et al.9 study, 1**5**  Supplementary Data 5
Genes (249): AARD, ACTR2, ADAM17, ADGRB1, AFDN, AHCY, AHNAK2, AIRIM, AP5S1, ARGLU1, ARID2, ARRDC3, ART1, ASCC2, ATP1A1, ATP6V1B2, ATP6V1E1, ATP6V1F, BCL2L1, BOLL, BUB3, C1QTNF4, CAMK2B, CBX7, CCDC34, CCDC51, CCDC59, CCDC86, CCND1, CDC25B, CDK2AP1, CEACAM3, CENPA, CENPT, CENPW, CFAP298, CHD1, CHMP2A, CHMP7, CIMIP5, CLDN10, COL6A1, COMMD3, CRKL, CRLS1, CTNND2, DACT1, DAD1, DBF4, DCTN5, DDRGK1, DEPP1, DGKE, DHX30, DNHD1, DOCK5, DPAGT1, DYNLRB1, DYNLT1, EHF, ELOB, ELOC, EMC3, ERCC5, EXT1, FANCF, FASTKD5, FBXO7, FDX1, FNBP4, FNTA, FOSL1, FRAT1, GAS6, GATA2, GDNF, GID8, GLRX5, GMFG, GPX4, GRB2, GSC, GSX2, GTF3C2, HDAC7, HES1, HIF1AN, HLA-C, HMGCS1, HNF1A, HR, HSD17B1, HSPE1, HYPK, IFI27L1, IFT46, ILF3, ILK, IPPK, ITGAV, JAG1, KRAS, KRTAP10-9, KRTAP26-1, LEMD2, LIN7C, LONP1, LY6G5C, MAD2L2, MAEA, MAP3K2, MAP3K7, MARS2, MCM5, MCM6, MED25, MMS22L, MPI, MRPL17, MRPS11, MRPS34, MTBP, MVK, MX1, MXD1, MYO10, NAA15, NARS1, NDUFB3, NDUFB4, NDUFS5, NDUFV2, NF2, NFRKB, NKD2, NUDT21, NUP43, NUS1, OIP5, OR56A3, ORC6, OST4, PCDH7, PCED1B, PDRG1, PET117, PEX1, PKNOX1, PMM2, PNKP, PNN, POLM, POLR3D, PRKRA, PRMT1, PRR20A, PRSS1, PSENEN, PSG8, PSMA2, PSMB1, PSMD14, PYGB, QKI, QRFPR, QRICH1, RABGGTA, RAF1, RAMAC, RANBP2, RBM42, RCOR1, REV3L, RFWD3, RHOA, RIC1, RIC8A, RIPK4, RNF207, RNGTT, RNH1, RNMT, RP1L1, RPL28, RPN1, RPN2, RPRD1B, RPUSD3, RRBP1, SBDS, SCAF4, SDF2L1, SEC16A, SEC61A2, SENP6, SERPINA10, SHOC2, SIGLEC1, SIRPA, SKA1, SLC39A8, SLC6A4, SLC8A3, SLCO6A1, SNRPG, SNUPN, SNX5, SNX9, SOX17, STAMBP, STN1, SUGT1, TAF1B, TAF1C, TBC1D20, TCOF1, TEN1, TFIP11, THBD, TICRR, TLK2, TM2D1, TMED2, TMEM37, TNF, TP53, TPT1, TRAF7, TRMT61B, TUBB, TXN, UBC, UBR7, UCHL5, UQCC4, UQCR10, VHL, VPS25, WNT5B, WRNIP1, WWTR1, XRCC6, YARS2, YPEL5, ZBTB38, ZBTB46, ZC3H11A, ZNF407, ZNF609

Column: 41467_2020_16078_MOESM10_ESM.xlsx-G12D-gene
Caption: G12D expressing cells were highly correlated (r = 0.81, Supplementary Fig. 6, Supplementary Data **7**)  Supplementary Data 7
Genes (191): ACTL6A, AFDN, AKAP9, AKT1, AKT2, AKT3, ANAPC1, ANAPC4, ARAF, ARHGEF2, ARID1B, ATG5, ATG7, BCL2, BCL2L1, BECN1, BRAF, BRAP, BRCA1, CBL, CCNA2, CCNB1, CCND1, CCT2, CCT4, CCT6B, CCT8, CDC16, CDC23, CDC27, CDC42, CDH1, CDK1, CDK2, CDK4, CDK5, CDK6, CDK8, CFLAR, CHUK, CUX1, CXCL1, CXCL3, CXCL8, DNMT3A, DNMT3B, DPF2, EGFR, EPAS1, ERBB2, ERBB3, FAS, GATA2, GLS, GRB2, HIF1A, HK1, HK3, HNRNPC, HRAS, IGF1R, IKBKB, IL15RA, ILF3, KIF11, KRAS, KSR1, KSR2, LDHA, LDHB, LIF, LIG1, MAP2K1, MAP2K3, MAP2K4, MAP2K7, MAPK1, MAPK10, MAPK11, MAPK12, MAPK13, MAPK14, MAPK3, MAPK8, MAPK9, MCL1, MET, MLH1, MYC, NF1, NFKB1, NRAS, NUCLEOLIN, PAK1, PAK2, PAK3, PARP1, PCNA, PDK1, PDK2, PIK3CA, PIK3CB, PIK3CD, PKP3, PLCE1, PLK1, POLA1, POLD1, POLE, POLR2B, POLR2D, POLR2G, PPP1CC, PRKAR2B, PSMA1, PSMA2, PSMA5, PSMB4, PSMB5, PSMB6, PSMD14, PTPN11, RAC1, RAC2, RAF1, RALA, RALB, RALBP1, RALGDS, RASSF1, RASSF2, RASSF3, RASSF4, RASSF5, RASSF6, RASSF7, RASSF8, RASSF9, RB1, RELA, RELB, RGL1, RGL3, RGS12, RGS14, RHOA, RHOB, RHOC, RHOQ, RIN1, RIN2, RIN3, RIOK2, RIPK2, ROCK1, ROCK2, RPA1, RPA3, RPL37A, RPLP1, RPS6KA1, RPS6KA2, RPS6KA3, RPS6KA4, RPS6KA5, RPS6KA6, SHC1, SMARCE1, SNRPC, SNU13, SOS1, SPRED1, SPRED2, STAT1, STAT3, STK11, STK33, TBK1, TBL3, TEAD2, THOC1, TIAM2, TP53, TRAF6, TUBB1, VIM, WBP11, WT1, WWTR1, YAP1, ZEB1

Column: 41467_2020_16078_MOESM10_ESM.xlsx-G12V-Gene; 41467_2020_16078_MOESM10_ESM.xlsx-Media_Conditions_Screen-gene
Caption: G12D expressing cells were highly correlated (r = 0.81, Supplementary Fig. 6, Supplementary Data **7**)  Supplementary Data 7
Genes (184): ACTL6A, AFDN, AKAP9, AKT1, AKT2, AKT3, ANAPC1, ANAPC4, ARAF, ARHGEF2, ARID1B, ATG5, ATG7, BCL2, BCL2L1, BECN1, BRAF, BRAP, BRCA1, CBL, CCNA2, CCNB1, CCND1, CCT2, CCT4, CCT6B, CCT8, CDC16, CDC23, CDC27, CDC42, CDH1, CDK1, CDK2, CDK4, CDK5, CDK6, CDK8, CFLAR, CHUK, CUX1, CXCL1, CXCL3, CXCL8, DNMT3A, DNMT3B, DPF2, EGFR, EPAS1, ERBB2, ERBB3, FAS, GATA2, GLS, GRB2, HIF1A, HK1, HK3, HNRNPC, HRAS, IGF1R, IKBKB, IL15RA, ILF3, KIF11, KRAS, KSR1, KSR2, LDHA, LDHB, LIF, MAP2K1, MAP2K3, MAP2K4, MAP2K7, MAPK1, MAPK10, MAPK11, MAPK12, MAPK13, MAPK14, MAPK3, MAPK8, MAPK9, MCL1, MET, MYC, NF1, NFKB1, NRAS, NUCLEOLIN, PAK1, PAK2, PAK3, PDK1, PDK2, PIK3CA, PIK3CB, PIK3CD, PKP3, PLCE1, PLK1, POLA1, POLR2B, POLR2D, POLR2G, PPP1CC, PRKAR2B, PSMA1, PSMA2, PSMA5, PSMB4, PSMB5, PSMB6, PSMD14, PTPN11, RAC1, RAC2, RAF1, RALA, RALB, RALBP1, RALGDS, RASSF1, RASSF2, RASSF3, RASSF4, RASSF5, RASSF6, RASSF7, RASSF8, RASSF9, RB1, RELA, RELB, RGL1, RGL3, RGS12, RGS14, RHOA, RHOB, RHOC, RHOQ, RIN1, RIN2, RIN3, RIOK2, RIPK2, ROCK1, ROCK2, RPA1, RPL37A, RPLP1, RPS6KA1, RPS6KA2, RPS6KA3, RPS6KA4, RPS6KA5, RPS6KA6, SHC1, SMARCE1, SNRPC, SNU13, SOS1, SPRED1, SPRED2, STAT1, STAT3, STK11, STK33, TBK1, TBL3, TEAD2, THOC1, TIAM2, TP53, TRAF6, TUBB1, VIM, WBP11, WT1, WWTR1, YAP1, ZEB1

Column: 41467_2020_16078_MOESM5_ESM.xlsx-Table_2A-gene
Caption: be traced back to a specific protein complex or pathway (Fig. 1d, Supplementary Data **2,**)  Supplementary Data 2
Genes (105): ACTB, ACTL6A, AKAP9, ANAPC1, ANAPC10, ANAPC2, ANAPC4, ANAPC5, ANAPC7, ARID1A, ARID1B, BRCA1, CCNA2, CCNB1, CCT2, CCT4, CCT6B, CCT8, CDC16, CDC23, CDC27, CDK1, CDK2, CDK8, CHD4, DCAF13, DHX37, DPF2, FOXK2, GATAD2B, HNRNPC, LIG1, MBD2, MLH1, MPHOSPH10, NAT10, NCOR1, NOC4L, NOL10, NOP56, NUCLEOLIN, PARP1, PCNA, POLA1, POLA2, POLD1, POLE, POLR2B, POLR2D, POLR2G, PPAN, PPP1CC, PRKAR2B, PSMA1, PSMA2, PSMA3, PSMA4, PSMA5, PSMA6, PSMA7, PSMB1, PSMB2, PSMB3, PSMB4, PSMB5, PSMB6, PSMB7, PSMC1, PSMC2, PSMC3, PSMC4, PSMC5, PSMC6, PSMD1, PSMD10, PSMD11, PSMD13, PSMD14, PSMD2, PSMD3, PSMD4, PSMD5, PSMD6, PSMD7, PSME1, PSME2, RBX1, RFC1, RFC2, RPA1, RPA2, RPA3, RPL37A, RPLP1, SMAD2, SMAD3, SMAD4, SMARCE1, SNRPC, SNU13, TBL3, THOC1, TRIM33, TUBB1, WBP11

Column: 41467_2020_16078_MOESM5_ESM.xlsx-Table_2B-KSL_gene
Caption: be traced back to a specific protein complex or pathway (Fig. 1d, Supplementary Data **2,**)  Supplementary Data 2
Genes (26): ANAPC1, ANAPC4, ARHGEF2, CDC16, CDC23, CDC27, CDK1, CDK4, CDK5, CUX1, GATA2, PLK1, PSMA1, PSMA2, PSMA5, PSMB4, PSMB5, PSMB6, PSMD14, RAF1, RPS6KA2, STK33, TBK1, TRAF6, WT1, YAP1
